Gene lists read by software from the paper's tables and supplementary files (Rummagene). Names were converted to human gene symbols, whatever the organism studied; row order is not kept.

Genes (217): AADAT ACADL ACSL4 ACSM3 ADGRG7 ADH1C ADH4 AKR1B10 AKR1D1 ANGPTL1 ANLN ANXA10 APOA5 APOBEC3B APOF ASCL1 ASPA ASPM AVPR1A BBOX1 BCHE BCO2 BHMT BUB1B C9 CAP2 CAPN3 CCL20 CCNB1 CD5L CDK1 CDKN3 CETP CHI3L1 CLEC1B CLEC4G CLEC4M CLRN3 CLTRN CNDP1 CNTN3 COL15A1 CPED1 CRHBP CTH CTHRC1 CTNNA3 CXCL12 CXCL14 CXCL2 CYP1A1 CYP1A2 CYP26A1 CYP2A6 CYP2A7 CYP2B6 CYP2C19 CYP2C8 CYP2E1 CYP39A1 CYP3A4 CYP3A43 CYP4A11 CYP8B1 DCN DDX3Y DIRAS3 DLGAP5 DNAJC12 DNASE1L3 DOK5 DTL ECM1 EFHD1 EIF1AY ERICH5 EXPH5 EZH2 FABP5 FAM13A FAT1 FBP1 FCN2 FCN3 FETUB FGF13 FITM1 FKBP1B FLVCR1 FOS FOSB FREM2 FXYD1 GADD45G GBA3 GHR GINS1 GIPC2 GLS2 GLYAT GNMT GPC3 GPM6A GPR88 GPX2 GSPT2 GSTZ1 GYS2 HAMP HAO2 HBB HGFAC HHIP HMMR HOGA1 HPGD HSD11B1 IDO2 IGF1 IGFALS IL13RA2 IL1RAP IL32 KBTBD11 KCNN2 KDM5D KIF20A KMO KRT23 LCAT LCN2 LGSN LIFR LPA LY6E LYVE1 MAN1C1 MARCO MFSD2A MOGAT2 MT1E MT1F MT1G MT1H MT1HL1 MT1M MT1X MT2A NAT2 NDC80 NEK2 NPY1R NQO1 NUSAP1 OAT OIT3 OLFML3 PAIP2B PBK PCLAF PDZK1IP1 PEG3 PHGDH PLAC8 PLVAP PPP1R1A PRC1 PRG4 PZP RACGAP1 RDH16 RETREG1 ROBO1 RPS4Y1 RRM2 RSPO3 S100A8 SACK1D SHBG SLC10A1 SLC16A10 SLC16A4 SLC22A1 SLC25A47 SLCO1B3 SLCO4C1 SOCS2 SPINK1 SPP1 SPP2 SRD5A2 SRPX STEAP4 SULT1E1 TDO2 TENM1 TFPI2 THRSP TOP2A TP53I3 TRIM16 TTC36 TTK TUBE1 TYMS UBE2T UGT2B17 UGT3A1 UHRF1 UPP2 VIPR1 VNN1 XK ZG16 ZGPAT ZIC2 ZWINT
Column: Table_1.XLSX-Sheet1-symbol
Caption: analyze the mRNAs with significantly different expressions, and 230 DEGs in HCC were obtained (**Supplementary Table S1**)  230 differential genes screened by differential analysis of GES62232 dataset in GEO database  Click here for additional data file

Paper: PMC7039823
